Paper: PMC13654941 (part 3 of 3)
Gene lists read by software from the paper's tables and supplementary files (Rummagene). Names were converted to human gene symbols, whatever the organism studied; row order is not kept.

Column: 42003_2026_10540_MOESM3_ESM.xlsx-Supplementary_Data_6-Unnamed_3
Genes (54): ANGPT1, ANGPT2, ATP1B2, ATP2B4, CACNA1C, CACNA1D, CREB3L2, CREB5, DGKB, DGKG, DGKI, EFNA5, EGFR, ERBB3, ERBB4, FLT1, FLT3, GPAT3, GRB2, GTF2IRD1, HGF, HIF1A, INSR, LIPC, LIPG, MAPK10, MAPK12, MBOAT1, MGLL, NFKB1, NTRK1, PDGFB, PDGFD, PDGFRA, PIK3R2, PLCB1, PLCB4, PLCE1, PLCG2, PLPP3, PRKCB, PRKCD, PRKCE, PRKG1, PRKG2, RCAN2, RXRA, SLC8A1, SLC8A3, SOS1, SRC, THRB, TRPC6, VEGFC

Column: 42003_2026_10540_MOESM4_ESM.xlsx-Table_5-Unnamed_4
Genes (15): ERBB4, FLT3, FLT4, INSR, LIPC, NFKB1, NFKB2, PLPP3, PRKCB, PRKG1, PRKG2, RCAN2, RCAN3, SRC, THRB
